Gene lists read by software from the paper's tables and supplementary files (Rummagene). Names were converted to human gene symbols, whatever the organism studied; row order is not kept.

Genes (14): ADH1A, ARFIP2, FASTKD4, FBP1, GLUD1, LSP1, MDH1, MPEG1, RAD51, RPLP0, SLC5A5, SOD1, TPI1, USP7
Column: pone.0032943.pdf-0-Unnamed_3

Paper: PMC3293924
